Paper: PMC11210227
Gene lists read by software from the paper's tables and supplementary files (Rummagene). Names were converted to human gene symbols, whatever the organism studied; row order is not kept.

Column: aging-16-205915-s001.pdf-0-Gene
Genes (30): DAZAP1 ELAVL2 FMR1 HNRNPA0 HNRNPA2B1 HNRNPF HNRNPH2 HNRNPL HNRNPLL HNRNPM HNRNPU KHDRBS1 KHDRBS2 KHDRBS3 NOVA2 PCBP1 RBFOX2 RBM4 RBM5 RBMX SF1 SRSF1 SRSF11 SRSF3 SRSF4 SRSF6 SRSF7 TIA1 TRA2A ZRANB2

Column: aging-16-205915-s002.xlsx-Supplementary_Table_2-Supplementary_Table_2_Correlation_analysis_of_prognostic-associated_AS_events_and_prognostic-associated_SFs
Genes (340): ABCC3 ABRAXAS1 ACSM2B ADCY6 AGBL5 AIDA ALDH6A1 ALG13 ANGPT1 AP1S3 APOLD1 ARAP1 ARHGEF3 ARL6 ARNT ARPC1A ARSB ASH1L ASPH ATF7 ATG16L2 ATL2 ATP5PF ATPAF2 AZI2 B3GALNT2 BCL7B BCL7C BMP2K BUD23 C16orf46 C22orf39 CAMKK2 CASK CCNG2 CCR2 CCT4 CD58 CD70 CDK10 CDK17 CDKL3 CELF6 CEP57 CFI CFLAR CHCHD3 CHD6 CHMP7 CLNS1A CMTM4 CNOT4 CNOT7 CNOT9 COQ6 COX15 COX17 CRB2 CRCP CREB3L2 CREM CRYGS CUX1 CYFIP2 CYGB DCTN5 DDX19A DEF8 DGKZ DHX30 DHX8 DICER1 DISC1 DMTF1 DOCK8 DUSP18 EFR3B EIF4E2 ENSA EOLA1 EPB41L1 EPB41L2 EPS15L1 ERBB3 ESYT2 ETFRF1 ETS1 EXOSC10 F11R FADS1 FAM110A FAM120C FBXO3 FER FLT1 FLT4 FLVCR2 FMC1-LUC7L2 FYN GABPA GALNT4 GIT2 GNAI2 GOSR2 GPS2 GTF2H1 GTF2IRD2 HACD4 HAS3 HEXB HGSNAT HSPA14 HYKK IDS IER3IP1 IFNAR1 IFNAR2 INPP5F IPO11 IREB2 IST1 ITCH ITGB3 ITGB4 JMJD1C KCNJ2 KCNK9 KCTD7 KDM5B KIAA1217 KIAA1671 KIDINS220 KLC1 KLHDC1 KMT5B LBH LEPR MAP3K20 MAP3K4 MAPK1 MAST4 MBNL1 MCCC1 MCFD2 MED1 MED24 MEF2C MFAP3L MICAL2 MID1 MPHOSPH9 MPZL2 MRPL33 MRPS16 MSL1 MTAP MTMR10 MYLK MYO1C NAA25 NAA38 NDUFB2 NDUFB9 NIPA1 NIPAL3 NIT1 NKAPD1 NRP1 NUMB NUP160 NUP42 NUP62 PAPOLA PARD3 PCDH1 PCYOX1 PDK1 PDLIM5 PHF19 PHF20 PIH1D2 PLEKHA7 PLEKHA8 PLEKHB2 PLEKHM3 PLPP5 PLS3 PML PODXL POLH PPA2 PPP1CC PPP2R5C PRKACB PRKAR1A PRPF40B PRR11 PRRG1 PSIP1 PSMA1 PSMB7 PSMG4 PTCD2 PTCHD4 PTPRA PXN QSER1 RAB3GAP1 RAD54B RANBP3 RAPGEF1 RASGRP3 RBM15 RBM6 RBM7 RC3H2 RCAN1 RGS3 RIC8B RNF4 RO60 RPL28 RPS6KA5 RUFY3 RUVBL1 SAMD4B SCAF11 SEC14L1 SEC22C SEC23A SEC31A SEPSECS SERINC5 SERPINE3 SIAH1 SLC30A5 SLC30A7 SLC35A5 SLC35D2 SLC35E2B SLC3A1 SLC4A2 SLC4A4 SLC5A10 SLC7A7 SLF2 SLIRP SMARCA2 SNAPC5 SNX11 SNX29 SP100 SP110 SP140 SPAG16 SPIN1 SPIN3 SPOP SPRTN SPTBN1 SPTLC1 SRGAP1 SS18 SSR4 STAG1 STAG2 STAT1 SULT1A4 SYMPK SYNJ2 SYNPO2 TACC2 TAF13 TAOK3 TBC1D22A TBC1D5 TBCK TCAIM TCF4 TCHP TGFBR3 THAP2 THAP3 TMED3 TMEM263 TMEM67 TNFSF12 TP53BP2 TRAFD1 TSLIG1 TTC13 TTC3 TUBGCP2 TVP23B UBA1 UBE2V2 UBE3B UQCC5 URGCP USP42 UTRN VPS13A VPS8 WDR33 YAE1 YME1L1 YY1AP1 ZBTB43 ZC4H2 ZCCHC10 ZCCHC8 ZEB1 ZFAND2A ZNF124 ZNF141 ZNF143 ZNF260 ZNF264 ZNF302 ZNF329 ZNF397 ZNF44 ZNF512 ZNF528 ZNF544 ZNF585A ZNF585B ZNF587B ZNF614 ZNF638 ZNF652 ZNF677 ZNF69 ZNF717 ZNF747 ZNF808 ZNF836 ZNF90 ZNF91 ZSCAN20

Column: aging-16-205915-s002.xlsx-Supplementary_Table_2-Unnamed_2
Genes (23): ELAVL2 FMR1 HNRNPA0 HNRNPA1 HNRNPDL HNRNPF HNRNPH2 HNRNPH3 HNRNPLL HNRNPM HNRNPU KHDRBS1 MBNL1 NOVA2 PCBP1 QKI RBFOX2 RBM4 RBMX SF1 SYNCRIP TIAL1 TRA2B
